Source: Rummagene, which extracts columns of genes from supplementary tables. Genes are given as human symbols even where the study used another organism, and not in the table's order.

Genes (8): MPC1, MARCHF5, MPC2, MFF, FIS1, MFN1, MFN2, OPA1
Column: 10495_2024_1962_MOESM1_ESM.docx-1-Antibody

Paper: PMC11263418
